Gene lists read by software from the paper's tables and supplementary files (Rummagene). Names were converted to human gene symbols, whatever the organism studied; row order is not kept.

Genes (17): CCL1 CCL11 CCL13 CCL14 CCL15 CCL16 CCL17 CCL18 CCL2 CCL22 CCL23 CCL24 CCL3 CCL4 CCL5 CCL7 CCL8
Column: main.nxml--Chemokines
Caption: values for binding of each chimeric evasin to each chemokine (Fig. 3, A–D and **Table 4**)  Chemokine binding affinities (Kd, nM) of chimeric evasinsChemokineCCL1CCL2CCL3CCL4CCL7CCL8CCL11CCL13CCL14CCL16CCL18CCL22

Genes (12): CCL1 CCL11 CCL13 CCL14 CCL16 CCL18 CCL2 CCL22 CCL3 CCL4 CCL7 CCL8
Column: main.nxml--Unnamed_0

Paper: PMC9478924
